Gene lists read by software from the paper's tables and supplementary files (Rummagene). Names were converted to human gene symbols, whatever the organism studied; row order is not kept.

Genes (14): AGER APOC1 C1QA CD68 CDH1 EPCAM FABP4 KRT19 KRT7 LYZ MARCO PDPN PECAM1 VWF
Column: Table_1.xlsx-Table_S2-Table_S2_Representative_marker_genes_for_cell_types
Caption: were retained for subsequent research. The detailed information of these cohorts was summarised in **Table S1**  Click here for additional data file

Genes (15): ABCA3 CCL21 CD14 CD68 CD69 CSF1R JCHAIN KIT LGMN LYZ MS4A1 PROX1 PTPRC SFTPB SFTPC
Column: Table_1.xlsx-Table_S2-Unnamed_1
Caption: were retained for subsequent research. The detailed information of these cohorts was summarised in **Table S1**  Click here for additional data file

Genes (12): ACTA2 CD14 FCN1 LUM LYZ MUC5B PDGFRA PECAM1 S100A12 S100A9 SCGB1A1 VWF
Column: Table_1.xlsx-Table_S2-Unnamed_2
Caption: were retained for subsequent research. The detailed information of these cohorts was summarised in **Table S1**  Click here for additional data file

Genes (11): ACTA2 CD1C CLEC9A FCER1A KRT17 KRT5 LUM MYLK NGFR PDGFRA PDGFRB
Column: Table_1.xlsx-Table_S2-Unnamed_3
Caption: were retained for subsequent research. The detailed information of these cohorts was summarised in **Table S1**  Click here for additional data file

Genes (11): ACTA2 CAPS CLEC4C FOXJ1 IL3RA JCHAIN LILRA4 MYH11 MYLK PDGFRB TMEM190
Column: Table_1.xlsx-Table_S2-Unnamed_4
Caption: were retained for subsequent research. The detailed information of these cohorts was summarised in **Table S1**  Click here for additional data file

Genes (8): ASCL1 CALCA CHGA CPA3 GATA2 KIT UPK3B WT1
Column: Table_1.xlsx-Table_S2-Unnamed_5
Caption: were retained for subsequent research. The detailed information of these cohorts was summarised in **Table S1**  Click here for additional data file

Genes (160): ACAN ACHE ADAMTS1 ADAMTS10 ADAMTS13 ADAMTS14 ADAMTS15 ADAMTS16 ADAMTS17 ADAMTS18 ADAMTS19 ADAMTS2 ADAMTS20 ADAMTS3 ADAMTS4 ADAMTS5 ADAMTS6 ADAMTS7 ADAMTS8 ADAMTS9 AGRN AMELX AMTN ANG BCAN BGN CCDC80 CERT1 COL12A1 COL14A1 COL15A1 COL17A1 COL18A1 COL28A1 COL2A1 COL4A1 COL4A2 COL4A3 COL4A4 COL4A5 COL4A6 COL5A1 COL6A1 COL6A2 COL6A3 COL7A1 COL8A1 COL8A2 COL9A1 COL9A2 COL9A3 COLQ CST3 CTSA CTSB CTSD DCN ECM1 EFEMP1 EFEMP2 EGFL6 EGFLAM FBLN1 FBLN2 FBLN5 FBN1 FBN2 FBN3 FGF9 FMOD FN1 FRAS1 FREM1 FREM2 FREM3 HAPLN1 HMCN1 HMCN2 HSPG2 ISLR LAD1 LAMA1 LAMA2 LAMA3 LAMA4 LAMA5 LAMB1 LAMB2 LAMB3 LAMB4 LAMC1 LAMC2 LAMC3 LOXL1 LOXL2 LOXL4 LUM MATN1 MATN2 MATN4 MEP1A MEP1B MMP1 MMP17 MMP2 MMP21 MMP26 MMP7 MMRN2 NELL1 NELL2 NID1 NID2 NPNT NTN1 NTN4 OGN OPTC P3H1 P3H2 PAPLN PODN POSTN PTN PXDN PXDNL RECK SEMA3B SERPINF1 SLIT1 SLIT2 SLIT3 SMC3 SMOC1 SMOC2 SPARC SPARCL1 SPOCK1 SPOCK2 SPOCK3 SPON1 SPON2 TGFB1 TGFB2 TGFBI THBS1 THBS2 THBS4 TIMP1 TIMP2 TIMP3 TINAG TINAGL1 TLL1 TNC USH2A VCAN VTN VWA1 VWA2
Column: Table_1.xlsx-Table_S3-Table_S3_Details_of_screening_basement_membrane-related_genes_for_the_construction_of_BM_score
Caption: were retained for subsequent research. The detailed information of these cohorts was summarised in **Table S1**  Click here for additional data file

Genes (20): ACAN ADAMTS15 ADAMTS17 AGRN BCAN COL4A3 COL4A6 HMCN2 LAD1 LAMB1 LAMB3 LOXL2 MEP1A NELL2 OGN PAPLN SLIT3 SMOC1 TIMP1 VWA2
Column: Table_1.xlsx-Table_S5-Table_S5_The_information_of_BM_score_and_TME_score
Caption: were retained for subsequent research. The detailed information of these cohorts was summarised in **Table S1**  Click here for additional data file

Genes (83): AK7 ALOX15 ARMC3 BPIFB1 C11orf16 C6 C7orf57 CABCOCO1 CAPS CAPSL CCDC146 CCDC17 CCDC170 CCDC74A CCDC78 CDHR3 CDHR4 CFAP141 CFAP144 CFAP276 CFAP300 CFAP43 CFAP45 CFAP53 CFAP57 CFAP73 CFAP90 CFAP91 CFAP95 CFAP96 CIBAR2 CIMAP3 CIMIP1 CIMIP2B DAW1 DNAAF3 DNAI7 DRC1 DRC12 DYDC2 DYNLRB2 ECRG4 EFHC2 ENKUR FAM216B FAM81B FOXJ1 GAS2L2 GPR162 LDLRAD1 LRRC10B LRRC43 LRRC46 MAP6 MORN5 MS4A8 NME5 ODAD1 ODAD3 ODAD4 PIERCE1 PPIL6 PRR29 RAB36 ROPN1L RSPH1 RSPH4A SAXO2 SCGB1A1 SNTN SPAG17 SPAG6 SPATA18 SPEF1 SPMIP6 STMND1 TEKT1 TEKT2 TMEM190 TMEM231 TPPP3 WDR38 ZMYND10
Column: Table_1.xlsx-Table_S8-Table_S8_The_genes_included_in_each_WGCNA_module
Caption: were retained for subsequent research. The detailed information of these cohorts was summarised in **Table S1**  Click here for additional data file

Genes (467): ABCA3 ABCC6 ABO ACOXL ACSL5 ACSM3 ACSS1 ADA ADGRD1 ADGRF4 ADGRF5 ADM AGMAT AGR3 AHCYL2 AK1 AK4 ALDH2 ALOX15B ALPL ANKDD1B ANLN ANP32E APOBEC3B AQP3 AQP7 ARHGAP11A ARHGAP44 ARTN ASF1B ASNS ASPM ATAD2 ATOH8 ATP13A4 ATP8A1 AUNIP AURKA AURKB B3GNT5 B3GNT8 BIRC5 BMAL2 BOP1 BRCA1 BRIP1 BTBD9 BTG2 BUB1 BUB1B C16orf89 C1orf116 C1orf21 C1orf210 C4BPA C9orf152 CACNA2D2 CALU CAPN8 CBX2 CCL26 CCNA2 CCNB1 CCNB2 CCNE1 CCNF CD109 CDC20 CDC25A CDC25C CDC45 CDC6 CDC7 CDCA2 CDCA3 CDCA4 CDCA5 CDCA7 CDCA8 CDH24 CDK1 CDK5R1 CDK6 CDKL2 CDKN3 CDT1 CENPA CENPE CENPF CENPI CENPK CENPM CENPN CENPU CENPW CEP55 CERS6 CFAP221 CHADL CHEK1 CHIA CIB2 CIP2A CISH CKAP2L CKS1B CKS2 CLGN CLIC3 CLSPN CLU COCH COXFA4L3 CPAMD8 CPD CRYM CST5 CTSH CTSV CXCL17 CYB5A CYP2B6 CYP4B1 CYP4X1 DAPK2 DDIAS DEPDC1 DEPDC1B DIAPH3 DLC1 DLGAP5 DNA2 DNMT3B DOK4 DSC2 DSCC1 DSG2 DSP DTL DUOXA1 E2F1 E2F2 E2F8 ECT2 EDA2R EGLN3 EIF4EBP1 ELOVL6 ELOVL7 EME1 ENTPD3 ENTREP1 EPHX2 EPOP ERCC6L ERO1A ESPL1 ESYT3 EVA1C EXO1 EZH2 FADS1 FADS2 FAM111B FAM171A2 FANCI FEN1 FGD1 FMO5 FOLR1 FOSL1 FOXA2 FOXM1 FRMD5 GAL GAPDH GAREM2 GCLC GGH GGT6 GGTLC1 GINS1 GINS2 GINS4 GJB1 GKN2 GLOD5 GNG4 GNG7 GPD1L GPRC5C GPRIN1 GTSE1 H2AX H2BC11 HELLS HILPDA HJURP HLF HMGA1 HMGCS1 HMMR HNF1B HNMT HOPX HPDL HROB HSD17B6 HTR1D IGF2BP2 IGF2BP3 IL17RD IL6R IQGAP3 IRX3 IRX5 JPT1 KCNQ1 KIF11 KIF14 KIF15 KIF18A KIF18B KIF20A KIF20B KIF23 KIF2C KIF3C KIF4A KIFC1 KLF15 KLF2 KLHL5 KNL1 KNSTRN KNTC1 KPNA2 LDHD LMNB1 LMNB2 LMO3 LRFN4 LRP12 LRP8 MAD2L1 MALL MAOA MARCKSL1 MAST4 MCM10 MCM2 MCM4 MCM6 MCM7 MELK MELTF MEST MEX3A MGLL MKI67 MLLT11 MLPH MMD MMP12 MND1 MT1H MTARC2 MTFR2 MTHFD2 MTURN MUC1 MYBL2 NAMPT NAPSA NCAPD2 NCAPG NCAPG2 NCAPH NDC80 NEIL3 NEK2 NETO2 NKX2-1 NOSTRIN NPC2 NR3C2 NUF2 NUP210 NUSAP1 OAS1 OAS3 OIP5 ORC1 ORC6 OTX1 P3H4 PAFAH1B3 PAQR4 PARM1 PARPBP PBK PCLAF PDZD2 PEBP4 PFKFB4 PFKP PFN2 PGC PGK1 PIF1 PIGR PIMREG PKMYT1 PKP2 PLA2G10 PLA2G1B PLA2G4F PLIN2 PLIN5 PLK1 PLK4 PLLP PLOD2 PLXNA2 PMAIP1 PNMA2 POC1A POLE2 POLQ PRC1 PRDM16 PRKDC PRR11 PRR15L PRTFDC1 PSAT1 PSPH PSRC1 PTPRU PTTG1 PXMP4 PYGL PYROXD2 RAC3 RACGAP1 RAD51 RAD51AP1 RAD54L RAP1GAP RBPMS RCOR2 RECQL4 RFC4 RFTN1 RHOBTB2 RHPN2 RIPPLY3 RMI2 RNASE1 RPL39L RPS6KA2 RRM2 SACK1D SAPCD2 SCGB3A1 SCGB3A2 SCNN1B SCTR SEC14L6 SELENBP1 SFTA2 SFTPA1 SFTPA2 SFTPB SFTPD SGO1 SGO2 SHCBP1 SHE SHH SIAE SKA1 SKA3 SKP2 SLC16A1 SLC16A11 SLC22A3 SLC22A31 SLC25A10 SLC26A9 SLC2A1 SLC34A2 SLC38A1 SLC39A14 SLC44A4 SLC46A2 SLC7A1 SLC7A5 SLPI SMARCD3 SMC4 SNED1 SNX30 SORCS2 SPAG5 SPC24 SPC25 SPTLC3 ST3GAL5 STC1 STC2 STEAP1 STIL STING1 STMN1 STRIP2 STYK1 SUSD2 SV2A TACC3 TDRD10 TEDC2 TEF TESMIN TFRC TICRR TIMELESS TK1 TLR5 TMEM125 TMEM132A TMEM163 TMEM243 TMEM91 TMPRSS2 TNS2 TONSL TOP2A TPPP TPX2 TRIB3 TRIO TRIP13 TROAP TSC22D3 TSKU TTK TUBB3 TXNRD1 TYMS UBE2C UBE2S UBE2T UCK2 UHRF1 VIPR1 VSIG2 WASF1 WDHD1 WDR62 WDR76 WFDC2 XRCC2 YBX2 ZDHHC11B ZWINT ZYG11A
Column: Table_1.xlsx-Table_S8-Unnamed_1
Caption: were retained for subsequent research. The detailed information of these cohorts was summarised in **Table S1**  Click here for additional data file

Genes (234): ACTA2 ACTG2 ADAM12 ADAMTS12 ADAMTS16 ADAMTS2 ADAMTS4 ADAMTS5 ADAMTS7 ADAMTSL2 ADGRA2 AEBP1 ALDH1L2 ANGPTL2 ANTXR1 ARHGEF25 ASPN BGN BICC1 C1QTNF1 C1QTNF6 CALD1 CAVIN1 CCDC3 CCDC8 CCDC80 CCL11 CCN2 CCN4 CD248 CDH11 CDK14 CERCAM CHN1 CILP CILP2 CLEC11A CLMP CNN1 COL10A1 COL11A1 COL12A1 COL14A1 COL15A1 COL16A1 COL1A1 COL1A2 COL3A1 COL4A1 COL4A2 COL5A1 COL5A2 COL5A3 COL6A1 COL6A2 COL6A3 COL8A1 COL8A2 COMP CPXM1 CRISPLD2 CSDC2 CSPG4 CTHRC1 CTSK CXCL12 DACT1 DCHS1 DCN DDR2 DIO2 DKK3 DPT DPYSL3 ECM2 EDNRA EFEMP2 ELN EMILIN1 F2R FAP FBLN1 FBLN2 FBN1 FBXL7 FGF7 FIBIN FILIP1L FLT1 FMO1 FMO3 FMOD FN1 FNDC1 FRMD6 FSTL1 GALNT15 GAS1 GAS6 GAS7 GFPT2 GJA5 GLT8D2 GPC6 GPR176 GREM1 GXYLT2 HEG1 HEPH HSPB7 HSPG2 HTRA1 HTRA3 IGFBP7 INHBA IRAG1 ISLR ISM1 ITGA11 ITGA5 ITGBL1 JCAD KIF26B KIRREL1 LAMA4 LAMB1 LBH LMOD1 LOX LOXL1 LOXL2 LRP1 LRRC15 LRRC17 LRRC32 LTBP1 LTBP2 LUM LZTS1 MCAM MEDAG MEOX2 MFAP2 MFAP5 MMP11 MMP14 MMP2 MN1 MOXD1 MRC2 MRGPRF MSC MSRB3 MXRA5 MXRA8 MYH11 MYL9 MYLK NEXN NID1 NID2 NTM NUAK1 OLFML1 OLFML2B OMD PALLD PAMR1 PCDHGC3 PCOLCE PDGFRA PDGFRB PDLIM3 PDPN PDZRN3 PLN PLPP4 PLSCR4 PLXDC2 PODN POSTN PRELP PRKG1 PRRX1 PTGIS PXDN RARRES2 ROR2 SCARF2 SEMA5A SFRP2 SFRP4 SGCD SH3PXD2B SMOC2 SNAI2 SPARC SPHK1 SPOCK1 SPON1 SSC5D SSPN SUGCT SULF1 SULF2 SYNDIG1 SYNPO SYNPO2 TAGLN TCF4 TENM4 TGFB3 THBS1 THBS2 THY1 TIMP2 TIMP3 TMEM119 TMEM158 TMEM47 TNFAIP6 TNFSF4 TSHZ3 TSPAN18 TSPAN2 TWIST1 UACA UNC5B VCAM1 VCAN VGLL3 WNT2 XYLT1 ZNF521
Column: Table_1.xlsx-Table_S8-Unnamed_2
Caption: were retained for subsequent research. The detailed information of these cohorts was summarised in **Table S1**  Click here for additional data file

Genes (97): ABCA7 ACCS AGAP6 AGAP9 ALS2CL AMT AMY2B ANO8 ANO9 APBB3 ARHGAP33 ATG16L2 BGLAP BICDL2 BRICD5 CACNB1 CCDC14 CCNL2 CDK5RAP3 CENATAC CES4A CHKB CHTF18 CIMAP1B COL27A1 CPT1B CSAD D2HGDH DCST2 DDX39B ECHDC2 EIF4A1 EME2 ENGASE FAM193B GABBR1 GIPR GOLGA8A GOLGA8B GSDMB GSTM2 HCN3 HSF4 IRF9 KIFC2 KLHL17 LCAT LENG8 LIME1 LMNTD2 LPIN3 LTB4R LY6G5B MAMDC4 MAPK15 MAPK8IP3 MATCAP1 MICALL2 MST1 MYO15B NEIL1 NOXA1 NPEPL1 NRBP2 OSBPL7 PABPC1L PAQR6 PCP2 PCSK4 PGGHG PILRB PLA2G6 PLXNA3 PLXNB1 PRRT2 RGL3 RHPN1 RNF207 RSKR RSRP1 SCNN1D SEC31B SGSM2 SLC25A27 SLC25A29 SLC9A5 TNFRSF25 TSPOAP1 TTLL3 TUBGCP6 UBXN11 UVSSA WDR90 WSB1 YJEFN3 ZMAT1 ZNF692
Column: Table_1.xlsx-Table_S8-Unnamed_3
Caption: were retained for subsequent research. The detailed information of these cohorts was summarised in **Table S1**  Click here for additional data file

Genes (118): A2M ABCA8 ABI3BP ACKR1 ADAMTS1 ADAMTS8 ADAMTSL3 ADGRL2 ADH1B AGER ANGPT1 AOC3 BCHE BTNL9 C1QTNF7 C7 CA4 CALCRL CASS4 CAVIN2 CD302 CD93 CDH5 CDO1 CHRDL1 CLDN18 CLEC14A CLEC3B CLIC5 COL6A5 COL6A6 COX4I2 CTSG CYBRD1 DES DKK2 DNASE1L3 DPYSL2 EDNRB EFCC1 EMCN FABP4 FAM107A FAM162B FAT4 FBLN5 FCN3 FHL1 FHL5 FMO2 FRZB GDF10 GFRA1 GPIHBP1 HGF HIGD1B HMCN1 HSPB6 IL33 INMT ITGA8 ITGA9 ITIH5 LAMA2 LSAMP LTBP4 LYVE1 MAMDC2 MFAP4 MGP MMRN1 MS4A2 NFIX NPR1 OGN PALMD PCDH17 PHACTR1 PIEZO2 PLAC9 PRG4 PRX PTGDS PTPRB RAI2 RAMP3 RASL12 RBMS3 RGCC RGS5 S1PR1 SCN4B SCN7A SELP SFTPC SGCA SHROOM4 SLIT2 SLIT3 SORBS1 SOX7 SPARCL1 SVEP1 SYNE1 TACC1 TBX2 TBX3 TBX4 TBX5 TCF21 TEK TGFBR3 TMEM100 TMT1A TNS1 TNXB VEGFD VWF
Column: Table_1.xlsx-Table_S8-Unnamed_5
Caption: were retained for subsequent research. The detailed information of these cohorts was summarised in **Table S1**  Click here for additional data file

Genes (533): ABCA1 ACAP1 ACP5 ADA2 ADAM19 ADAMDEC1 ADAMTSL4 ADGRG5 AIF1 AIM2 ALOX5 ALOX5AP ANKRD44 AOAH APBB1IP APOBEC3D APOBEC3G APOBEC3H APOBR APOC1 APOE APOL3 APOL4 AQP9 ARHGAP30 ARHGAP31 ARHGAP9 ARHGEF6 ATP6V0D2 AXL BANK1 BATF2 BCL11B BCL2A1 BHLHE41 BIN2 BLK BTK BTN3A2 BTN3A3 C16orf54 C1QA C1QB C1QC C1R C1S C1orf162 C3AR1 C5AR1 CALHM6 CARD16 CARMIL2 CASP1 CCDC69 CCDC88B CCL13 CCL18 CCL19 CCL2 CCL23 CCL3 CCL4 CCL5 CCL8 CCND2 CCR1 CCR2 CCR4 CCR5 CCR7 CCRL2 CD14 CD163 CD180 CD19 CD1C CD2 CD209 CD22 CD247 CD27 CD274 CD28 CD300A CD300C CD300E CD300LF CD33 CD37 CD3D CD3E CD3G CD4 CD40 CD40LG CD44 CD48 CD5 CD52 CD53 CD6 CD69 CD7 CD74 CD83 CD84 CD86 CD8A CD8B CD96 CEACAM21 CERKL CHIT1 CHST11 CIITA CLEC10A CLEC12A CLEC2B CLEC2D CLEC4A CLEC4E CLEC5A CLEC7A CMKLR1 COLEC12 CORO1A COTL1 CPED1 CPVL CR2 CRTAM CRYBG1 CSF1 CSF1R CSF2RA CSF2RB CST7 CTLA4 CTSB CTSW CX3CR1 CXCL10 CXCL11 CXCL13 CXCL9 CXCR3 CXCR4 CXCR6 CYBB CYP27A1 CYRIA CYSLTR1 CYTH4 CYTIP DAB2 DAPP1 DCSTAMP DNAJC5B DOCK10 DOCK11 DOCK2 DOCK8 DOK2 DPEP2 DPYD DSE DUSP2 EBI3 EGR2 ENPP2 EOMES EPB41L2 EPB41L3 EPSTI1 ETS1 ETV7 EVI2A EVI2B F13A1 FAS FASLG FCER1G FCGR1A FCGR2A FCGR2B FCGR3A FCMR FCN1 FCRL2 FCRL3 FDCSP FERMT3 FGD2 FGD3 FGL2 FGR FLVCR2 FOLR2 FOXP3 FPR1 FPR2 FPR3 FYB1 FYN GAL3ST4 GAPT GBP1 GBP2 GBP4 GBP5 GFI1 GGTA1 GIMAP2 GIMAP4 GIMAP6 GIMAP7 GIMAP8 GLIPR2 GNLY GPNMB GPR132 GPR171 GPR174 GPR183 GPR34 GPR65 GPR68 GPR84 GZMA GZMB GZMH GZMK GZMM HAPLN3 HAVCR2 HCK HCLS1 HCST HK3 HLA-A HLA-B HLA-C HLA-DMA HLA-DMB HLA-DOA HLA-DOB HLA-DPA1 HLA-DPB1 HLA-DQA1 HLA-DQB1 HLA-DQB2 HLA-DRA HLA-DRB1 HLA-DRB5 HLA-F HMOX1 HPGDS HSD11B1 HTRA4 ICAM3 ICOS IDO1 IFNG IGSF6 IKZF1 IKZF3 IL10RA IL12RB1 IL16 IL1B IL21R IL24 IL2RA IL2RB IL2RG IL4I1 IL7R INPP5D IQGAP2 IRAG2 IRF1 IRF8 ITGA4 ITGAL ITGAM ITGAX ITGB2 ITGB7 ITK ITM2A JAML KCNA3 KCNJ5 KCTD12 KLHL6 KLRB1 LAG3 LAIR1 LAPTM5 LAT2 LCK LCP1 LCP2 LGALS2 LGALS9 LHFPL2 LILRA5 LILRB1 LILRB2 LILRB4 LILRB5 LIMD2 LIPA LRRC25 LSP1 LST1 LTB LY86 LYZ MAF MAFB MAN1A1 MAN1C1 MAP3K14 MAP4K1 MARCO MCEMP1 MCOLN2 MCUB MEF2C MILR1 MMP19 MMP9 MNDA MPEG1 MRC1 MS4A1 MS4A4A MS4A6A MS4A7 MSR1 MYO1F MYO1G NCF1 NCF2 NCF4 NCKAP1L NCOR2 NCR3 NELL2 NFAM1 NKG7 NLRC3 NLRC5 NLRP1 NRROS OLR1 OSCAR OSM P2RX7 P2RY10 P2RY12 P2RY13 P2RY14 P2RY8 PALD1 PAPLN PARP15 PARVG PAX5 PDCD1 PDCD1LG2 PDE4B PIK3AP1 PIK3CD PIK3CG PIK3R5 PILRA PLA2G2D PLA2G7 PLCB2 PLD4 PLEK PLXNC1 PMP22 POU2F2 PPP1R16B PRAM1 PREX1 PRF1 PRKCB PSMB9 PSTPIP1 PTAFR PTGER4 PTGS1 PTPN22 PTPN7 PTPRC PTPRO PYHIN1 RAB42 RAC2 RASA3 RASAL3 RASGRP2 RASSF2 RCSD1 RENBP RGL1 RGS1 RGS10 RGS18 RHOH RIPOR2 RNASE2 RNASE6 RTN1 RTP4 RUNX3 S100B S1PR4 SAMD9 SAMD9L SAMSN1 SASH3 SCIMP SDC3 SELL SELPLG SEPTIN1 SERPINB9 SH2D1A SH2D2A SIGLEC1 SIGLEC10 SIGLEC14 SIGLEC7 SIGLEC8 SIGLEC9 SIRPA SIRPB1 SIRPB2 SIRPG SIT1 SLA SLA2 SLAMF1 SLAMF6 SLAMF7 SLAMF8 SLC11A1 SLC15A3 SLC1A3 SLC2A5 SLC2A6 SLC37A2 SLC7A7 SLCO2B1 SNX10 SNX20 SP140 SPI1 SPIB SPN SPOCK2 SRGN STAB1 STAC STAP1 STAT1 STX11 SUCNR1 SUSD3 TAGAP TAP1 TASL TBC1D10C TBX21 TCF7 TCL1A TESPA1 TFEC TGFBI TGFBR2 TGM2 THEMIS TIAM1 TIGIT TIPE2 TLR10 TLR2 TLR4 TLR7 TLR8 TM6SF1 TMC8 TMEM150B TMEM273 TMIGD3 TNFAIP2 TNFAIP3 TNFRSF13C TNFRSF14 TNFRSF9 TNFSF13B TNFSF8 TRAF1 TRAF3IP3 TRANK1 TRAT1 TREM2 TRIM22 TRPV2 TYROBP UBA7 UBASH3A UBASH3B UBD VAV1 VIM VNN2 VSIG4 WARS1 WAS WDFY4 WIPF1 XAF1 XCL2 ZAP70 ZBED2 ZBP1 ZNF683
Column: Table_1.xlsx-Table_S8-Unnamed_6
Caption: were retained for subsequent research. The detailed information of these cohorts was summarised in **Table S1**  Click here for additional data file

Paper: PMC9748099 (part 1 of 2)
